Paper: PMC11785721
Source: Rummagene, which extracts columns of genes from supplementary tables. Genes are given as human symbols even where the study used another organism, and not in the table's order.

Column: 41467_2024_55665_MOESM4_ESM.xlsx-F1E-Protein
Genes (9): COL1A1 KRT5 PPARG CD44 PSIP1 DES CD274 TUBB2B FOXA1

Column: 41467_2024_55665_MOESM4_ESM.xlsx-S2A-id
Genes (13): ENO2 APLP1 CHGA SYP MSI1 PEG10 GNG4 TUBB2B SOX2 NCAM1 PLEKHG4B SV2A CHGB

Column: 41467_2024_55665_MOESM4_ESM.xlsx-S3A-id; 41467_2024_55665_MOESM4_ESM.xlsx-S4A-id; 41467_2024_55665_MOESM4_ESM.xlsx-S9E-id
Genes (26): SERPINB3 FBP2 TMT1A KRT6A KRT5 ADIRF CPA3 S100P PSIP1 CTHRC1 PLA2G2A CBX5 UCHL1 KRT6B PSCA COL1A1 KRT16 SNCG ACOX1 PTBP2 TMEM97 KRT14 KRT20 SPINK1 TUBB3 COL2A1

Column: 41467_2024_55665_MOESM4_ESM.xlsx-S6B-labeltext
Genes (53): NHS FILIP1L PKLR OTULINL SRBD1 KCTD10 UBE2N AIP SAR1B LBP CD2AP EMC2 GBE1 CAV2 HDDC2 SGPL1 TIMP3 UPP1 MRPS28 PLOD2 ATXN1L BCAS1 MTIF3 CILP PFDN4 CTSH HDAC4 FGGY PFDN5 B3GALT6 OSBPL10 LSM4 ITGA5 MAP3K20 FERMT2 CFDP1 IDE TNFSF13 SSC5D PSME1 PTRHD1 GPN3 SVIL TRAPPC4 TBCK PSME2 SNTB2 MRPS11 GLTP MIF HARS2 TNFRSF21 NAP1L4

Column: 41467_2024_55665_MOESM4_ESM.xlsx-S6C-labeltext
Genes (25): GATA3 PPARG ERCC2 CCND1 KRT14 ERBB2 MKI67 UPK2 NES DVL2 TUBB2B CDKN2A RB1 FGFR3 EPCAM VIM KRT5 MAPK9 KRT6B CDH2 FOXA1 KRT6A MTIF3 CDH1 KRT20

Column: 41467_2024_55665_MOESM4_ESM.xlsx-S12A-id; 41467_2024_55665_MOESM4_ESM.xlsx-S12B-id
Genes (63): SFRP4 COL12A1 COL6A1 LUM S100A1 S100A4 WNT5A PRG3 COL15A1 S100A16 OGN WNT7B PODN ASPN PRG2 PPBP FMOD TGFB1 COL4A6 IL10 COL2A1 S100A11 COL7A1 IL18 COL4A1 MDK DCN GDF15 FSTL1 S100A8 HSPG2 COL6A2 HCFC1 S100A6 IL16 COL3A1 S100P PRELP COL18A1 COL8A1 VCAN COL4A2 S100A9 COL1A2 COL17A1 COL6A3 IGF2 COL5A1 S100A10 MST1 S100A13 COL5A3 S100A14 COL1A1 IL1RN COL5A2 SCUBE2 BGN CRLF3 SHH COL14A1 PTN S100A12
